Paper: PMC9124509
Source: Rummagene, which extracts columns of genes from supplementary tables. Genes are given as human symbols even where the study used another organism, and not in the table's order.

Column: CNR2-5-e1498.nxml--Symbol
Caption: Swissprot and ExPASy. Those proteins showing a statistically significant score are listed in Table **3**  Summary of findings from mass spectrometry and peptide mass fingerprintingACTBCK18CK8CK9CK1CK19HSP70 9bHSP90 AA1HSP70 8 2MyosinVIMhnRNP A2FASNCLTCANXA2ERAP2VARSEEF2VCPENO1Aldolase ALDHASARS
Genes (13): ACTB, ANXA2, CLTC, EEF2, ENO1, ERAP2, FASN, KRT19, KRT8, LDHA, VARS1, VCP, VIM
